Paper: PMC7284308
Gene lists read by software from the paper's tables and supplementary files (Rummagene). Names were converted to human gene symbols, whatever the organism studied; row order is not kept.

Column: mmc6.xlsx-ADCY_genes-ensembl; mmc6.xlsx-ADCY_genes-GeneName
Caption: expressed in CFs compared to CMs in MTs (Log2FC = 2.37; PFDR < 0.05; **Table S5**)  Table S5List of Cell-type-Specific Genes for CMs, ECs, and CFs Identified from scRNA-Seq in CMECFs, Related to Figure 6
Genes (8): ADCY1, ADCY2, ADCY3, ADCY4, ADCY5, ADCY6, ADCY7, ADCY9

Column: mmc6.xlsx-genes_for_Figure_6-ensembl; mmc6.xlsx-genes_for_Figure_6-GeneName
Genes (18): ADCY1, ADCY2, ADCY3, ADCY4, ADCY5, ADCY6, ADCY7, ADCY9, ADRB1, ADRB2, ATF3, EDN1, EDNRA, EDNRB, EGR1, GUCY1A1, PDE3A, PDE4A

Column: mmc3.xlsx-genes_for_Fig_6-GeneName; mmc3.xlsx-genes_for_Fig_6-ensembl
Caption: mammalian heart (Ibrahim et al., 2013, Valle et al., 1997; Figures 3B and S3A–S3D; **Table S2**)  Table S2scRNA-Seq Analysis of CMs from CMECFs versus 2D CMs, Related to Figure 3
Genes (12): ADCY5, ADCY6, ADRB1, ADRB2, ATF3, EDNRA, EDNRB, EGR1, GJA1, GUCY1A1, PDE3A, PDE4A

Column: mmc5.csv--Genes
Caption: acid cycle (TCA)-associated genes in CMs in CMECFs (summarized schematically in Figure 5A and **Table S4**)  Table S4List of Metabolic Genes from scRNA-Seq Analysis of CMs from CMECFs versus 2D CMs, Related to Figure 5
Genes (95): ACAA1, ACAA2, ACACA, ACACB, ACADM, ACADVL, ACAT1, ACLY, ACO2, ACSL3, ACSL4, ACSS2, ALDOA, ALDOB, ALDOC, ASL, ASNS, ASS1, CPT1A, CPT1B, CPT1C, CPT2, CS, DHFR, DLD, DLST, ECH1, ECHS1, ECI1, ECI2, EHHADH, ENO1, ENO2, ENO3, FABP3, FASN, FH, GAPDH, GAPDHS, GLS, GLUD1, GLUD2, GLUL, GPI, GYG1, GYG2, GYS2, HADH, HADHA, HADHB, HK1, HK2, HSD17B10, HSD17B4, IDH1, IDH2, IDH3A, IDH3B, IDH3G, LDHA, LDHB, MCAT, MDH2, MPC1, MPC2, NDUFAB1, OGDH, PDHA1, PDHB, PDK1, PDK2, PFKL, PFKM, PFKP, PGAM1, PGAM2, PGK1, PGK2, PGM1, PKM, PYGB, PYGL, PYGM, SDHA, SDHB, SDHC, SDHD, SLC25A20, SLC2A1, SLC2A3, SLC2A4, SUCLG1, SUCLG2, TYMS, UGP2

Column: mmc5.csv--ENSEMBL
Genes (90): ACAA1, ACAA2, ACACA, ACACB, ACADM, ACADVL, ACAT1, ACLY, ACO2, ACSL3, ACSL4, ACSS2, ALDOA, ALDOC, ASL, ASNS, ASS1, CPT1A, CPT1B, CPT1C, CPT2, CS, DHFR, DLD, DLST, ECH1, ECHS1, ECI1, ECI2, EHHADH, ENO1, ENO2, ENO3, FABP3, FASN, FH, GAPDH, GLS, GLUD1, GLUL, GPI, GYG1, GYG2, HADH, HADHA, HADHB, HK1, HK2, HSD17B10, HSD17B4, IDH1, IDH2, IDH3A, IDH3B, IDH3G, LDHA, LDHB, MCAT, MDH2, MPC1, MPC2, NDUFAB1, OGDH, PDHA1, PDHB, PDK1, PDK2, PFKL, PFKM, PFKP, PGAM1, PGAM2, PGK1, PGM1, PKM, PYGB, PYGL, PYGM, SDHA, SDHB, SDHC, SDHD, SLC25A20, SLC2A1, SLC2A3, SLC2A4, SUCLG1, SUCLG2, TYMS, UGP2
